Source: Rummagene, which extracts columns of genes from supplementary tables. Genes are given as human symbols even where the study used another organism, and not in the table's order.

Genes (5): BAG6, C4A, C6, C7, PRB3
Column: 12915_2021_1108_MOESM4_ESM.xlsx-Sheet1-Insert
Caption: short sequences derived from the insertion fragment and then aligned to the D. discoideum AX**4**  Additional file 4. Table of individual mutants present in the REMI grid. Individual mutants were identified in 96-well plates using the REMI-seq technique (see methods). To identify the exact insertion points, the extracted tags were compared to the lookup table. The unique indices at the end of the inserts also allowed the determination of the vector version (p-GWDI G1 – G5; C6 – C8) as well as the orientation of the insert

Paper: PMC8386026
